Paper: PMC9880895 (part 1 of 3)
Source: Rummagene, which extracts columns of genes from supplementary tables. Genes are given as human symbols even where the study used another organism, and not in the table's order.

Column: mmc10.xlsx-shared_proteins-Table_S6_Summary_of_the_specifically_changed_secreted_proteins_and_their_functional_analysis
Caption: Supplementary Table S6Summary of the specifically changed secreted proteins and their functional analysis
Genes (1997): AAMP, AARS1, ABCC1, ABCE1, ABCF1, ABHD10, ABHD14B, ABI1, ABR, ACAA2, ACACA, ACADVL, ACAT2, ACBD3, ACIN1, ACLY, ACO1, ACO2, ACOT7, ACP1, ACP2, ACTN1, ACTN4, ACTR10, ACTR1A, ACTR1B, ACTR2, ACTR3, ACVR1, ACY1, ADA, ADAM10, ADAM15, ADAM17, ADAM9, ADAMTS1, ADD1, ADD3, ADH5, ADI1, ADK, ADO, ADPRS, ADRM1, ADSL, ADSS2, AFDN, AGA, AGFG1, AGL, AGRN, AHCY, AHNAK, AHNAK2, AHSA1, AIDA, AIFM1, AIMP1, AIMP2, AIP, AK1, AK2, AK3, AKAP12, AKAP9, AKR1A1, AKR1B1, AKR1B10, AKT1, ALAD, ALCAM, ALDH16A1, ALDH1A1, ALDH1A3, ALDH7A1, ALDH9A1, ALDOA, ALDOC, AMPD2, ANK2, ANKFY1, ANKRD13A, ANP32A, ANP32B, ANP32E, ANTXR1, ANXA1, ANXA11, ANXA3, ANXA4, ANXA5, ANXA6, ANXA7, AP1B1, AP1G1, AP1M1, AP2A1, AP2A2, AP2B1, AP2M1, AP2S1, AP3B1, AP3D1, APEH, APEX1, API5, APLP2, APOB, APP, APPL1, APRT, ARCN1, ARF6, ARFGAP1, ARFGAP2, ARFGEF1, ARFIP1, ARHGAP1, ARHGAP17, ARHGAP18, ARHGDIA, ARHGEF1, ARHGEF18, ARHGEF7, ARIH1, ARIH2, ARL2BP, ARL3, ARL6IP5, ARPC1A, ARPC1B, ARPC2, ARPC3, ARPC4, ARPC5, ARPC5L, ARRDC1, ARSA, ARSB, ASAH1, ASH1L, ASL, ASMTL, ASNS, ASPH, ASS1, ATG7, ATIC, ATL3, ATOX1, ATP1A1, ATP1B1, ATP1B3, ATP2B4, ATP5F1B, ATP5F1D, ATP5IF1, ATP6AP1, ATP6AP2, ATP6V0D1, ATP6V1A, ATP6V1B2, ATP6V1C1, ATP6V1D, ATP6V1G1, ATP6V1H, ATRN, ATXN10, ATXN2L, AXL, B2M, B3GAT3, B3GNT9, B4GALT1, B4GALT5, B4GALT7, BABAM1, BAG2, BAG3, BAIAP2, BANF1, BASP1, BAX, BCAM, BCAP31, BCAT1, BCAT2, BCL2L13, BDH2, BGN, BICD2, BID, BIN1, BKGD, BLMH, BLVRA, BLVRB, BOD1L1, BPGM, BPNT1, BPNT2, BRCC3, BRK1, BROX, BSG, BST1, BTD, BTF3, BUB3, BZW1, BZW2, C11orf68, C1GALT1C1, C1QBP, C3, C4B, C5orf15, CA12, CA2, CA9, CAB39, CACHD1, CACNA2D1, CACYBP, CAD, CADM1, CADM3, CADM4, CALD1, CALM3, CALR, CALU, CAMK2D, CAND1, CANT1, CANX, CAP1, CAP2, CAPG, CAPN1, CAPN2, CAPNS1, CAPRIN1, CAPS, CAPZA1, CAPZA2, CAPZB, CARM1, CARS1, CASP3, CAST, CAT, CAV1, CAVIN1, CBR1, CBR3, CBS, CBX1, CBX3, CBX5, CCAR2, CCDC124, CCDC134, CCDC22, CCDC25, CCDC50, CCDC6, CCDC80, CCDC93, CCN1, CCN2, CCS, CCT2, CCT3, CCT4, CCT5, CCT6A, CCT7, CCT8, CD109, CD151, CD248, CD276, CD2AP, CD320, CD44, CD46, CD47, CD55, CD59, CD63, CD81, CD82, CD9, CD99, CDC34, CDC37, CDC42, CDC42BPB, CDCP1, CDH11, CDH13, CDH2, CDH6, CDK5RAP3, CDKN2A, CDV3, CEMIP, CEP170, CERT1, CFH, CFL1, CFL2, CHCHD4, CHI3L1, CHID1, CHMP1A, CHMP2A, CHMP4B, CHMP5, CHORDC1, CHPF, CHST14, CHST3, CIAO1, CIAPIN1, CIRBP, CKAP4, CKAP5, CKB, CLIC1, CLIC4, CLIC6, CLIP1, CLIP2, CLMP, CLN5, CLTA, CLTB, CLTC, CLU, CLUH, CMBL, CMPK1, CNBP, CNDP2, CNN2, CNN3, CNOT12, CNPY2, CNPY3, CNTN3, COA6, COL11A1, COL12A1, COL14A1, COL18A1, COL1A1, COL1A2, COL3A1, COL4A1, COL4A2, COL5A1, COL5A2, COL6A1, COL6A2, COL6A3, COL8A1, COLGALT1, COPA, COPB1, COPB2, COPE, COPG1, COPS2, COPS3, COPS4, COPS5, COPS6, COPS7B, COPS8, COPZ1, CORO1B, CORO1C, COTL1, COX16, CPA4, CPD, CPNE3, CPOX, CPPED1, CPQ, CPSF6, CPVL, CRABP2, CRELD1, CRELD2, CRIM1, CRIP2, CRK, CRKL, CROCC, CRTAP, CRYAB, CRYZ, CRYZL1, CS, CSDE1, CSE1L, CSK, CSPG4, CSRP1, CSRP2, CST3, CSTB, CSTF2, CTBP2, CTBS, CTHRC1, CTNNA1, CTNNB1, CTNNBL1, CTNND1, CTPS1, CTSA, CTSB, CTSC, CTSD, CTSF, CTSH, CTSK, CTSL, CTSZ, CTTN, CUL1, CUL2, CUL3, CUL4B, CUTA, CXADR, CYB5R3, CYCS, CYFIP1, CYRIB, CYSTM1, CZIB, DAB2, DAG1, DAP, DARS1, DAZAP1, DBN1, DBNL, DCBLD2, DCD, DCPH1, DCPS, DCTD, DCTN1, DCTN2, DCTN3, DCTN4, DCTPP1, DCUN1D1, DDAH1, DDAH2, DDB1, DDB2, DDI2, DDRGK1, DDX1, DDX39B, DDX3X, DDX46, DDX6, DEK, DENR, DERA, DFFA, DHX15, DHX9, DIABLO, DIAPH1, DIP2B, DIS3, DIS3L2, DKC1, DKK1, DLD, DLG1, DLGAP4, DLST, DNAJA2, DNAJB11, DNAJB4, DNAJC10, DNAJC3, DNAJC8, DNAJC9, DNASE2, DNM1L, DNM2, DNMT1, DNPEP, DNPH1, DPP3, DPP4, DPP7, DPP9, DPYSL2, DPYSL3, DR1, DSC3, DSG2, DSP, DST, DSTN, DTD1, DUSP3, DUT, DYNC1H1, DYNC1I2, DYNC1LI1, DYNC1LI2, DYNLL1, ECH1, ECHS1, ECI1, ECPAS, EDF1, EDIL3, EEA1, EEF1B2, EEF1D, EEF1E1, EEF1G, EEF2, EEF2K, EFEMP1, EFEMP2, EFHD2, EFNB2, EFTUD2, EGFR, EHBP1L1, EHD1, EHD2, EIF2A, EIF2B1, EIF2B2, EIF2B5, EIF2S1, EIF2S2, EIF3A, EIF3B, EIF3D, EIF3E, EIF3F, EIF3G, EIF3H, EIF3I, EIF3J, EIF3K, EIF3L, EIF3M, EIF4A1, EIF4A2, EIF4A3, EIF4B, EIF4E, EIF4E2, EIF4G1, EIF4G2, EIF4G3, EIF4H, EIF5B, EIF6, EIPR1, ELAVL1, ELOB, ELOC, EML1, EML2, EML4, ENAH, ENDOD1, ENG, ENO1, ENO2, ENOPH1, ENPP2, EOGT, EPB41L1, EPB41L2, EPB41L3, EPDR1, EPHA2, EPHA4, EPHB2, EPHX1, EPRS1, EPS15, EPS15L1, ERAP1, ERAP2, ERBIN, ERC1, ERH, ERLEC1, ERO1A, ERP29, ERP44, ESD, ESYT1, ETF1, ETHE1, EVA1A, EWSR1, EXOC2, EXT2, EZR, F13A1, F3, FABP3, FABP5, FAF1, FAH, FAHD1, FAM107B, FAM114A1, FAM20B, FAM234A, FAM3C, FAP, FARP1, FARSA, FARSB, FAS, FASN, FAT1, FAT3, FBLN2, FBN1, FBN2, FBXO2, FDPS, FERMT2, FH, FHL1, FHL2, FHL3, FKBP10, FKBP1A, FKBP2, FKBP3, FKBP4, FKBP5, FKBP7, FKBP9, FLII, FLNA, FLNB, FLNC, FLOT1, FLOT2, FLRT2, FN1, FNTA, FSCN1, FSTL1, FSTL3, FTH1, FUBP1, FUCA1, FUCA2, FUS, FUT8, FXN, FXR1, FYCO1, FZD6, G3BP1, G3BP2, G6PD, GAA, GALC, GALE, GALM, GALNS, GALNT1, GALNT10, GALNT2, GALNT5, GALNT7, GANAB, GAP43, GAPDH, GART, GAS6, GATD1, GBA1, GBE1, GBP1, GBP2, GCLC, GCLM, GCN1, GCSH, GDI1, GDI2, GET3, GFPT1, GFRA1, GFUS, GGCT, GGH, GIGYF2, GIPC1, GJA1, GLA, GLB1, GLG1, GLIPR2, GLO1, GLOD4, GLRX3, GLTP, GLUL, GM2A, GMDS, GMFB, GMPR2, GMPS, GNA11, GNAI1, GNAI2, GNAI3, GNAQ, GNAS, GNB1, GNB2, GNB4, GNG12, GNPDA1, GNPDA2, GNPNAT1, GNPTG, GNS, GOLGA3, GOLGB1, GOLIM4, GOLM1, GOLM2, GOPC, GORASP2, GOT1, GOT2, GPC1, GPC4, GPC6, GPHN, GPI, GPNMB, GPRC5A, GPS1, GPX1, GPX4, GRB2, GRHPR, GRN, GRPEL1, GRWD1, GSDME, GSN, GSPT1, GSR, GSS, GSTK1, GSTM2, GSTM3, GSTO1, GSTP1, GTF2F1, GTF2I, GUK1, GUSB, GYG1, GYS1, H1-10, H1-5, H4C1, H6PD, HADH, HAGH, HARS1, HDDC2, HDGF, HDGFL2, HDGFL3, HDHD2, HDLBP, HEBP1, HEBP2, HECTD1, HERC4, HEXA, HEXB, HGS, HIBADH, HIBCH, HIKESHI, HINT1, HK1, HLA-A, HLA-C, HLA-G, HMBS, HMGA1, HMGA2, HMGB2, HMGB3, HMGN1, HMGN2, HMGN3, HMGN4, HMOX1, HNMT, HNRNPA0, HNRNPA2B1, HNRNPA3, HNRNPAB, HNRNPC, HNRNPD, HNRNPDL, HNRNPF, HNRNPK, HNRNPL, HNRNPM, HNRNPR, HNRNPU, HNRNPUL1, HNRNPUL2, HOMER3, HPD, HPF1, HPRT1, HSP90AA1, HSP90AB1, HSP90B1, HSPA13, HSPA1B, HSPA4, HSPA4L, HSPA5, HSPA8, HSPA9, HSPB1, HSPBP1, HSPD1, HSPE1, HSPG2, HSPH1, HTATSF1, HUWE1, HYI, HYOU1, HYPK, IAH1, IARS1, ICAM1, IDE, IDH1, IDI1, IDUA, IFI30, IFT25, IGBP1, IGF2R, IGFBP2, IGFBP3, IGFBP5, IGFBP7, IGSF8, IKBKG, IL18, IL6ST, ILF2, ILF3, IMPA1, IMPDH2, INF2, IPO4, IPO5, IPO7, IPO9, IQGAP1, IRGQ, ISG15, ISLR, ISOC1, IST1, ISYNA1, ITFG1, ITGA1, ITGA2, ITGA3, ITGA4, ITGA5, ITGA6, ITGA7, ITGAV, ITGB1, ITGB5, ITGB6, ITM2B, IWS1, JAG1, JAM3, JUP, KARS1, KATNAL2, KBTBD11, KCTD12, KHSRP, KIAA1143, KIF5B, KIFBP, KIRREL1, KLC1, KLHDC4, KPNA2, KPNA3, KPNA4, KPNA6, KPNB1, KRT18, KTN1, KYAT3, L1CAM, L3HYPDH, LACTB2, LAGE3, LAMA4, LAMA5, LAMB1, LAMB2, LAMC1, LAMP1, LAMP2, LAMTOR3, LANCL1, LANCL2, LAP3, LARP1, LARS1, LASP1, LAYN, LDHA, LDHB, LDLR, LGALS1, LGALS3, LGALS3BP, LGMN, LHPP, LIMA1, LIMCH1, LIPA, LMAN1, LMAN2, LMNA, LMNB1, LMNB2, LMO7, LMOD1, LNPEP, LOX, LOXL1, LOXL2, LPP, LRATD2, LRBA, LRP1, LRP8, LRPAP1, LRPPRC, LRRC47, LRRC59, LRRFIP1, LRRFIP2, LRRN1, LRSAM1, LSM12, LSM8, LTA4H, LTBP2, LTBP3, LTBR, LUC7L2, LUC7L3, LXN, LYPLA1, LYPLA2, M6PR, MACF1, MAGED2, MAN1A1, MAN1B1, MAN2A1, MAN2B1, MAN2B2, MANBA, MANF, MAP1A, MAP1B, MAP1S, MAP2K1, MAP4, MAP7D1, MAPK1, MAPK14, MAPRE1, MAPRE2, MARCKS, MARCKSL1, MAT2A, MAT2B, MATN2, MATR3, MCAM, MCM2, MCM3, MCM4, MCM5, MCM6, MCM7, MDH1, MDH2, ME1, ME2, MELTF, MEMO1, MESD, MET, METAP1, METAP2, MFGE8, MGAT1, MGAT2, MGAT4B, MIA3, MICAL1, MIF, MINDY3, MINPP1, MIX23, MLEC, MMP14, MMP15, MNS1, MOB4, MOXD1, MPI, MPRIP, MRC2, MRE11, MRTO4, MSN, MSRA, MTAP, MTDH, MTHFD1, MTPN, MTR, MVD, MVP, MXRA7, MXRA8, MYDGF, MYEF2, MYG1, MYH10, MYH14, MYH9, MYL6, MYL9, MYLK, MYO1C, MYOF, NAA10, NAA15, NAA25, NAA50, NACA, NADSYN1, NAE1, NAGA, NAGK, NAGLU, NAMPT, NANS, NAP1L1, NAP1L4, NAPA, NARS1, NASP, NAXE, NCBP1, NCDN, NCKAP1, NDRG1, NDST1, NECAP2, NECTIN2, NEDD4L, NEDD8, NEFM, NEGR1, NEK9, NENF, NEO1, NES, NEU1, NEXN, NF2, NFASC, NHERF1, NHLRC2, NIBAN2, NID1, NID2, NIF3L1, NIPSNAP3A, NIT2, NLN, NME1, NME2, NME3, NMI, NMT1, NOAZFP, NOLC1, NONO, NOP56, NOTCH2, NPC1, NPC2, NPEPL1, NPEPPS, NPLOC4, NPM1, NPR3, NQO1, NQO2, NRBP1, NRDC, NRP1, NRP2, NSF, NSFL1C, NSUN2, NT5C2, NT5DC1, NT5E, NTNG1, NUBP1, NUCB1, NUCB2, NUCKS1, NUCLEOLIN, NUDC, NUDT1, NUDT2, NUDT21, NUDT3, NUDT4, NUDT5, NUDT9, NUMA1, NUP93, NUTF2, NXN, OGA, OGFR, OLA1, OPTN, OS9, OSBP, OSTF1, OTUB1, OVCA2, OXCT1, OXSR1, P3H1, P3H2, P3H3, P3H4, P4HA1, P4HA2, P4HB, P4HTM, PA2G4, PABPC4, PABPN1, PACS1, PACSIN2, PAFAH1B1, PAFAH1B2, PAFAH1B3, PAICS, PAIP1, PAK1, PAK2, PALLD, PALM, PALM2AKAP2, PAM, PAPOLA, PAPSS2, PARK7, PARP1, PARVA, PAWR, PAXX, PBDC1, PBXIP1, PCBD1, PCBP1, PCBP2, PCDHGB5, PCLO, PCMT1, PCNA, PCNP, PCOLCE, PCYT2, PDAP1, PDCD4, PDCD5, PDCD6, PDCD6IP, PDCL3, PDE1C, PDE5A, PDGFRA, PDGFRB, PDIA3, PDIA4, PDIA6, PDLIM1, PDLIM2, PDLIM4, PDLIM5, PDLIM7, PDS5B, PDXK, PEA15, PEBP1, PEF1, PEPD, PFAS, PFDN1, PFDN2, PFDN4, PFDN5, PFDN6, PFKL, PFKP, PFN2, PGAM1, PGD, PGGT1B, PGK1, PGLS, PGM1, PGM2, PGM2L1, PGM3, PGM5, PGP, PGRMC1, PGRMC2, PHF5A, PHGDH, PHLDB1, PHPT1, PHYHD1, PI16, PICALM, PIN1, PIN4, PIP4K2C, PITHD1, PITPNA, PITPNB, PITRM1, PKM, PLA2G15, PLAA, PLAT, PLAUR, PLBD2, PLCB3, PLCB4, PLCD1, PLCG1, PLD3, PLEC, PLIN3, PLOD1, PLOD2, PLOD3, PLP2, PLPBP, PLRG1, PLS1, PLS3, PLSCR3, PLTP, PLXDC2, PLXNB1, PLXNB2, PML, PNP, PNPO, POFUT1, POFUT2, POGLUT2, POGLUT3, POLE3, POLR2H, PPA1, PPA2, PPIA, PPIB, PPIC, PPIE, PPIF, PPIH, PPIL1, PPIL3, PPIL4, PPL, PPM1A, PPM1F, PPM1G, PPME1, PPP1CA, PPP1CB, PPP1CC, PPP1R12A, PPP1R14B, PPP1R18, PPP1R7, PPP2CB, PPP2R1A, PPP2R2A, PPP2R5D, PPP3CA, PPP4C, PPP4R1, PPP4R2, PPP5C, PPP6C, PPP6R3, PPT1, PRCP, PRDX1, PRDX2, PRDX3, PRDX4, PRDX5, PRDX6, PREP, PREPL, PRKAR1A, PRKAR2A, PRKCSH, PRKDC, PRMT1, PRMT5, PRNP, PROCR, PROS1, PRPF19, PRRC2C, PRSS23, PSAP, PSAT1, PSIP1, PSMA1, PSMA2, PSMA3, PSMA4, PSMA5, PSMA6, PSMA7, PSMB1, PSMB10, PSMB2, PSMB3, PSMB4, PSMB5, PSMB6, PSMB7, PSMB8, PSMC1, PSMC2, PSMC3, PSMC4, PSMC5, PSMC6, PSMD1, PSMD10, PSMD11, PSMD12, PSMD13, PSMD14, PSMD2, PSMD3, PSMD4, PSMD5, PSMD6, PSMD7, PSMD8, PSMD9, PSME1, PSME2, PSME3, PSME3IP1, PSMF1, PSMG1, PSMG2, PSPC1, PSPH, PTBP1, PTER, PTGDS, PTGES3, PTGFRN, PTGR1, PTK7, PTMA, PTMS, PTPA, PTPN11, PTPRF, PTPRG, PTPRJ, PTPRK, PTPRM, PTPRS, PTRHD1, PTS, PUDP, PUF60, PURA, PURB, PVR, PWP1, PXDN, PXN, PYCARD, PYGB, PYGL, PYM1, QDPR, QNG1, QPRT, QSOX1, QSOX2, RAB10, RAB13, RAB14, RAB1A, RAB21, RAB35, RAB5B, RAB5C, RAB7A, RABEP1, RABEP2, RABGAP1, RABGGTA, RABGGTB, RACK1, RAD23A, RAD23B, RAD50, RAI14, RALA, RAN, RANBP1, RANBP3, RANGAP1, RAP1B, RAP1GDS1, RARS1, RBBP4, RBBP7, RBBP9, RBM12, RBM3, RBM8A, RBP1, RBX1, RCC2, RCN1, RCN2, RCN3, RDX, RECK, RECQL, REEP5, REXO2, RFTN1, RGS10, RHOA, RIC8A, RIDA, RMDN1, RMDN3, RNASET2, RNF213, RNH1, RNMT, RNPEP, RO60, ROCK1, ROCK2, ROR1, RP2, RPA1, RPA2, RPE, RPGRIP1, RPL10A, RPL11, RPL12, RPL13, RPL15, RPL17, RPL18, RPL18A, RPL19, RPL21, RPL22, RPL23, RPL23A, RPL24, RPL27, RPL28, RPL29, RPL3, RPL30, RPL31, RPL32, RPL34, RPL35A, RPL36, RPL4, RPL5, RPL6, RPL7, RPL7A, RPL8, RPLP1, RPLP2, RPS11, RPS12, RPS13, RPS14, RPS15A, RPS16, RPS17, RPS18, RPS19, RPS2, RPS20, RPS21, RPS23, RPS25, RPS28, RPS3, RPS3A, RPS5, RPS6, RPS7, RPS8, RPS9, RPSA, RRAS, RRAS2, RRBP1, RRM1, RRM2B, RRP9, RSL1D1, RSU1, RTCB, RTN1, RTN4, RTRAF, RUFY1, RUVBL1, RUVBL2, RWDD1, S100A10, S100A11, S100A13, S100A16, S100A2, S100A6, SACS, SAE1, SAFB, SARNP, SBDS, SCARB2, SCFD1, SCP2, SCRN1, SCRN3, SCYL1, SDC1, SDC2, SDC4, SDCBP, SDF2, SDF4, SEC13, SEC14L2, SEC22B, SEC23A, SEC23B, SEC23IP, SEC24C, SEC24D, SEC31A, SELENBP1, SELENOM, SEMA3B, SEMA3C, SEMA4B, SEMA7A, SEPHS1, SEPTIN11, SEPTIN7, SEPTIN9, SERBP1, SERF2, SERINC1, SERINC3, SERPINB1, SERPINB6, SERPINB8, SERPINB9, SERPINE1, SERPINE2, SERPINH1, SETD3, SETD7, SEZ6L2, SF1, SF3A1, SF3A2, SF3A3, SF3B1, SF3B2, SF3B3, SF3B4, SFN, SFPQ, SGSH, SGTA, SH3BGRL, SH3BGRL3, SH3BP5L, SH3GL1, SHFL, SHMT2, SHPK, SHTN1, SIAE, SIL1, SKIC2, SKIC3, SKP1, SLC16A1, SLC16A3, SLC1A5, SLC2A1, SLC38A10, SLC38A2, SLC39A10, SLC3A2, SLC7A5, SLIT3, SLK, SMARCC2, SMC4, SMPD1, SMPDL3A, SMS, SMTN, SNAP23, SNCG, SND1, SNRNP200, SNRNP70, SNRPA, SNRPD2, SNRPE, SNX1, SNX12, SNX2, SNX3, SNX5, SNX6, SNX9, SOD1, SOD2, SORBS3, SORCS2, SORD, SORT1, SPAG9, SPARC, SPOCK1, SPRYD4, SPTAN1, SPTBN1, SRA1, SRC, SRI, SRM, SRP14, SRP19, SRP72, SRP9, SRRM2, SRRT, SRSF1, SRSF2, SRSF3, SRSF4, SRSF5, SRSF6, SRSF7, SSB, SSBP1, SSRP1, STAM, STAM2, STAMBP, STAT1, STAT3, STIP1, STK24, STK39, STMN1, STRAP, STRBP, STRN, STRN3, STUB1, STX12, STX3, STX7, STX8, STXBP1, SUB1, SUCLG2, SUGT1, SULF1, SUMF1, SUMF2, SUPT16H, SWAP70, SYNCRIP, TAF15, TAGLN, TAGLN2, TALDO1, TARS1, TATDN1, TBC1D10A, TBCA, TBCB, TBCD, TBL1XR1, TCEA1, TCOF1, TCP1, TES, TFG, TFRC, TGFB1, TGFB2, TGFBI, TGM2, TGOLN2, THBS1, THBS3, THOP1, THRAP3, THUMPD1, THY1, TIAL1, TIGAR, TIMP1, TIMP2, TIMP3, TIPRL, TJP1, TKFC, TKT, TLN1, TLN2, TMA7, TMBIM1, TMEM106B, TMOD3, TMPO, TNC, TNFRSF10B, TNPO1, TNPO3, TNS3, TOLLIP, TOM1, TOR1AIP1, TOR1AIP2, TOR1B, TP53BP1, TP53I3, TPD52L2, TPI1, TPM1, TPM2, TPM3, TPM4, TPMT, TPP1, TPP2, TPR, TPT1, TRAP1, TRAPPC3, TRIM28, TRIOBP, TRIP10, TRIP6, TRIR, TRMT112, TRNT1, TSC22D2, TSG101, TSLIG1, TSN, TSNAX, TSPAN14, TSPAN4, TSPAN6, TTC1, TTLL12, TTN, TTYH3, TUBA1B, TUBA1C, TUBA4A, TUBAL3, TUBB, TUBB3, TUBB4A, TUBB4B, TUBB6, TWF1, TWF2, TWSG1, TXLNA, TXN, TXN2, TXNDC12, TXNDC17, TXNDC5, TXNL1, TXNRD1, TXNRD2, U2AF1, U2AF2, UAP1, UBA1, UBA2, UBA3, UBA6, UBAP2L, UBE2E2, UBE2E3, UBE2H, UBE2K, UBE2L3, UBE2M, UBE2R2, UBE2V1, UBE3A, UBFD1, UBL5, UBLCP1, UBQLN1, UBR4, UBR7, UBXN1, UCHL1, UCHL3, UCHL5, UFC1, UFD1, UFM1, UGDH, UGGT1, UGP2, UPF1, URM1, UROD, USO1, USP14, USP15, USP39, USP47, USP5, USP7, UTRN, UTS2, VAPA, VARS1, VASN, VASP, VAT1, VBP1, VCAM1, VCL, VCP, VIM, VLDLR, VPS25, VPS26A, VPS26B, VPS28, VPS35, VPS36, VPS4A, VPS4B, VSIR, VTA1, WARS1, WASF2, WASHC4, WBP2, WDR1, WDR11, WDR26, WDR48, WDR77, WNK1, WNT5A, WNT5B, XPNPEP1, XPO1, XPO5, XPO7, XPOT, XRCC4, XRCC5, XRCC6, XRN2, XXYLT1, YARS1, YBX1, YIPF6, YTHDF2, YWHAB, YWHAE, YWHAG, YWHAH, YWHAQ, YWHAZ, ZBTB18, ZC3H13, ZC3H15, ZC3H18, ZDHHC5, ZNF185, ZNF207, ZPR1, ZRANB2, ZYX

Column: mmc10.xlsx-specifi_changed_in_secrete-Specifically_changed_proteins_in_secretome_Data_related_to_Figure_6B
Caption: Supplementary Table S6Summary of the specifically changed secreted proteins and their functional analysis
Genes (147): ACIN1, ADAM9, ADD1, AGA, ANTXR1, ASNS, ASS1, ATRN, AXL, B2M, BPGM, BPNT2, BSG, C1QBP, CACHD1, CADM1, CAV1, CBS, CCAR2, CD44, CIRBP, CNDP2, CPD, CPVL, CRIP2, CTBS, CTNNBL1, CTSB, CTSD, CUTA, DAZAP1, DIS3, DNAJB11, DNASE2, DSC3, DSG2, DSP, EIF4E2, ENO2, EVA1A, FAS, FAT3, FTH1, FUCA1, FXN, G6PD, GALNS, GGH, GNPDA1, GOT1, GPX1, GRN, GSTK1, GTF2F1, H1-4, HDHD2, HEXA, HEXB, HNRNPA2B1, HNRNPC, HNRNPD, HNRNPDL, HNRNPM, HNRNPUL1, IFT25, ILF2, KHSRP, LAGE3, LASP1, MFGE8, MGAT1, MRE11, MTPN, MYEF2, NAGLU, NEGR1, NEU1, P3H3, P3H4, PAPOLA, PDE5A, PGM5, PPM1A, PSAP, PSPH, RGMB, RMDN3, RNASET2, RPL10, RPL13, RPL13A, RPL15, RPL18, RPL21, RPL28, RPL3, RPL32, RPL34, RPL7, RPS11, RPS13, RPS14, RPS15A, RPS16, RPS17, RPS18, RPS19, RPS2, RPS20, RPS25, RPS4X, RPS6, RPS7, RPS8, RPS9, RTRAF, S100A10, S100A11, SDCBP, SELENBP1, SEMA7A, SERPINB1, SERPINB9, SERPINE1, SF1, SFPQ, SIAE, SLC16A3, SLC3A2, SRRT, SRSF4, SULF1, SYNCRIP, THBS3, THUMPD1, TOR1AIP1, TPP1, TRMT112, TTLL12, TWSG1, TXNRD2, U2AF1, U2AF2, UPF1, VASP, YWHAQ, YWHAZ
